Gene lists read by software from the paper's tables and supplementary files (Rummagene). Names were converted to human gene symbols, whatever the organism studied; row order is not kept.

Genes (1712): TNFAIP6 PLAUR HES1 TRPC4 CEP55 HPGDS ADAMTS9 ITK C5AR1 PIGR RNF150 PLCE1 EGFL7 RGS16 ARHGAP20 CD74 RNF43 SYT1 PLEKHA5 TMEM100 SERPINE2 TBX3 TIMP3 PSTPIP1 CDH1 TYROBP ARHGEF17 CETP CACNA2D2 TM7SF2 SST CNTN6 GIMAP8 EMCN F5 TNFSF10 CLU H1-3 FREM2 CSF3R CALD1 KLHL4 DKK3 RASGRP3 PBX1 VGF STARD8 DPYS CRACR2B VASN MAPK10 COL6A2 UGT2B15 MEIS3 FRMD4A SLC43A3 CALB1 CENPM CDC25C TTR FAM171A1 LRRC3B CD72 SLC7A9 GLYAT SDCBP ENOSF1 RAB30 S1PR1 NCAM2 DEK MYC CRTAC1 GABARAPL1 ASS1 FGL2 CNNM2 ARSB GRAMD1A NTS IQCJ PLEKHA6 ATP13A2 SLC3A1 NRSN2 CRACD INKA1 ECHS1 ATP2B1 HS6ST2 A2M GPM6A CPEB2 PDE7B VTCN1 RHCG NOVA1 PRIM1 GRAP GATM CYP4X1 PDLIM1 BLK PDGFRL PTGER3 KCNA1 POSTN ENPP2 FBP1 CDK1 ADCY5 ASPDH STXBP1 CORO2B GLDC MATCAP1 SLC16A1 NOTCH2 PILRA BATF3 LRRC17 SEL1L3 TMEM233 KLK7 DACH2 DUOXA2 QPCT ITGA6 CDCA3 NAT8 PI16 PRPF38B DKK2 EXO1 GBA3 MUC1 CD4 C12orf75 AFAP1L2 KLHL3 RAPGEF4 MYO10 THBS1 MS4A4A CTBP2 MMD RBP1 SLC6A6 RUNX2 SGK1 ARAP3 ADH7 POU3F4 SYPL1 FGF8 MEFV GIPC2 PLOD2 SLC10A2 LYPD6B CCDC160 ACSL3 GDPD3 UCHL1 PRR11 PTGR3 GOT1 NAV3 PLCG2 MYPN LGR4 IER3 LRRTM1 UGT2A3 ATP1B1 ITGA2B CDH20 B4GALNT3 RRM2 CCNA2 SCN3A STRA6 SLC25A33 ALDH1A1 OTOA ATP6V1B2 DRC10 ZNF385B RUBCNL LSP1 HYAL2 CD163 PPP2R2B AKAP12 TG TCF7 PPM1M TCF15 HOMER2 RBP7 RRAS IRF7 ADGRG4 H2AZ2 STX11 HNF4A PTPN22 KIF2C TMEM38B PPP1R9A IRX1 CENPN TLE2 ELAPOR2 ARHGEF3 MS4A6A COBLL1 COL1A2 LRRC19 CFH TMEM156 IL27RA SLC27A1 OSBPL6 CDCA7 TMEM26 GNG11 CDH3 ACSF2 TST PIF1 FAM81A PDZK1 H4C11 NECTIN2 SULF1 TFAP2A FZD6 SLC9A4 PDE5A GLIPR1 FCGR2B LAMA4 CD84 BRCA2 AQP2 PTPRE ESAM SEMA4B P2RY13 RAB26 FBN2 PLA2G4A RHOBTB1 RGS9 TXK MMP23B LIMCH1 ORC6 MRGPRF COLEC12 NPHS2 RSPO3 CD81 E2F8 MYOF EPCIP C5 ATP1A1 CSF1R ATP2A3 PHLDB2 C1QC LONRF2 CCDC85B WDR17 RIPOR2 ACAP1 TNFSF15 UPB1 SLC15A1 HMMR GCNT1 EPAS1 PLP1 SLC6A18 HEY1 SLC26A3 FGD2 SLC15A2 PTCRA KLHL29 DGKK NFKBIZ CR2 PODXL AIM2 SLC5A11 PROSER2 ARID5B CLEC12A NCAM1 RANBP17 IGFBP7 CEMIP2 FN1 FRZB BICDL1 ASRGL1 BCAS1 FLI1 ATP6V0A4 MMP19 SFRP1 DSC3 GP2 PDE1A HEPACAM2 EBPL CFD RRM1 TMPRSS2 UBASH3B ISG20 DLGAP5 ADAMTS17 UHRF1 GAL MNDA RIMS2 TRPM6 GFPT2 BHMT ZCCHC24 PPARGC1A ADAMTSL2 ATP8B1 KCNJ8 NCKAP1L TFAP2B NIT2 LLGL2 CENPV RFC4 LMO2 IRAG1 SLC22A8 HOXA7 AQP1 SYNDIG1 COL9A2 HIF3A CREB3L1 LARGE2 DHH PTCHD1 FERMT3 CENPF KDR NRK TGM2 HAVCR2 PDZRN3 ENPP3 MIOX PRR27 MFAP3L PKMYT1 COL13A1 TSPAN15 CHRM3 NCOA6 ADAMTS6 CST6 COL21A1 SAG TMC7 ST3GAL1 CTSB USH1C CSRP2 IRF8 SLC12A1 PCNA INSYN1 NES CLIC5 ANP32E ETV4 NID1 JAG1 SVEP1 ALDH1L1 EPS8L2 CD3G FMN1 COL1A1 GNAS SLIT3 ARHGAP24 LAPTM5 PCBP4 KIF5C CHST15 MAP1B OGN SCNN1B ABCA8 SLC2A5 HOXD9 CD44 GJA5 ACADSB CLEC7A USHBP1 TAFA5 NHERF2 TUBA1B TRDN CDA STAB1 COL18A1 LYZ MCM6 LCK DHX35 NCOA7 ADGRE1 KIF23 EHD2 TGM7 WDFY4 PSAP TCIM RCN3 BBOX1 EFEMP1 PAPPA2 PHYHIPL PAX5 DEPP1 MYO1H CAMK2D ARPP21 KCNK17 ELMOD1 CD86 CENPW PEMT IFITM10 CTH CLEC10A CRHBP SESTD1 TPD52L1 CDH11 FAM167B LZTS1 ANXA6 HLA-DMA TSPAN8 ITPR3 PRKAB1 B4GALT5 BMP3 NME7 DPF3 ATP1A4 SLC7A8 MCM10 SPPL2A DDC GJA4 EZH2 VAMP8 PARVG DYSF GADD45A PCK1 ATP6V1G3 PRODH2 RNH1 ANXA1 SLCO3A1 SDC2 KNDC1 HCFC1R1 FNDC1 PDE6A BARD1 GLDN FHOD1 FSTL4 FDXR JAM2 ERICH4 BDH2 NRXN2 SLC39A8 PMP22 HSDL2 SEMA6D TGFB2 NREP DPP7 NFE2L2 SLC23A3 MED13L POC1A ANO3 ARHGAP28 RAD51 ADAMTS16 MSRA SOX5 C1QL1 TOP2A INPP5J FSTL5 CYTIP ITGA8 INPP4B CALCRL CLEC11A CLRN3 FRMPD1 CLRN1 HHEX SNRPB HPD AURKA RAN PPP2R5A FST WFDC1 PREX1 CLCNKA CD37 CDH13 DAB1 TMIGD1 PAQR5 SLC5A2 MYO1G HEG1 F13A1 FTL PTGES STAC2 KIF18A FAR2 IRX6 RHBDL2 RNASEH2A PDE2A CDK6 CYP26B1 LGMN LIMD2 MCM5 UNC79 CD34 NQO1 TYRO3 MAGI2 KIAA0040 NOS3 ITGAX EYA1 ATP6V1B1 JAG2 TRIB1 TENM1 EPHA4 KCNG2 ADAMTS7 MLLT3 CDHR5 EGFLAM FAT2 HELLS SIM1 FOXM1 COL14A1 PLK2 PGF SLC9A9 TACC2 CDC42EP3 CATSPERT GSE1 DOC2B RAD51AP1 GRAMD1B TFRC CACNA1E SLCO2B1 FYN DOK2 TEK MPPED2 LPIN2 JCAD CNDP1 ANO1 RIMBP2 HCK FGD5 SIRPG USP44 MFAP4 HAO2 KLF4 VLDLR CTSS COL6A1 SPAG5 LTBP1 IDO1 METTL9 IL13RA2 SAMD9L NHS PTGDS TTYH2 ANXA9 SMAD1 HRK PLA2G2D PXK TMPRSS4 VWC2 RAMP1 CKAP2L PTPN3 GPD1 ITGAM FSD1 RGS1 SALL3 CCL26 ETS2 CRABP2 KCNK3 SLC2A10 PLS3 SLC16A4 CASR ZDHHC1 CMKLR1 APOC1 CNTN4 SNX29 CAP2 NUDT4 ACP3 FCHO1 TMEM213 FBLN2 ADGRL4 H1-4 NGF ADGRB2 ADA2 SLC27A2 GXYLT2 POLD1 RFC3 ACADM SLC4A9 KCNQ5 CFI EGFL6 MNS1 ATP6AP2 ESRRG NCKAP5L PLPPR5 G0S2 ID3 LACTB2 MAP4K3 LRRN1 ATP1B2 NRXN1 HK2 GRB7 NFASC ZNF804A CCDC80 SFRP2 TIE1 PTGFR ZNF503 P2RY12 CCN1 MYBL2 FRAS1 BTLA PTBP3 SASH1 GCGR GLI2 LEPR UMOD CLDN14 SCUBE3 TRIB2 SYBU DUSP15 HHIP CARMIL1 SP110 USH2A CADM1 KCNJ16 SORCS3 IFI30 MCCD1 TMOD1 PAK5 FGFR4 EDNRB KLHL13 CSGALNACT1 HPCAL4 CITED1 ERCC6L JAM3 PLEKHD1 PTPRQ PPFIA4 COL6A3 CA6 TASL FAM124A SLC5A12 MKI67 PTPRM BST2 TMEM204 TYMP EPOR PGM2L1 HAGH CTSC PKP4 DRC11 RASAL2 BMP4 MED12L IFNE TNFRSF11A ACER2 POP5 SCN9A COL16A1 HIC1 ADAMTSL3 DZIP1 HSD17B13 PGM5 GLS CDH4 GCK CYFIP2 SLC5A8 ANKS1B PLK1 CLDN10 FCMR CDS1 SCML1 EHF KIF14 PTPRD GATA3 DCHS2 ITPRIP ANGPT1 SLITRK4 IGFBP4 MYOZ1 LPAR3 SPOCK2 UACA HSPG2 NTF4 MDH2 CENPU CNIH3 ZNF385D KNG1 CDKL2 LCP1 SCNN1G GPRC5B LILRA2 SYNE2 SLC60A1 RAB11FIP2 CYB5A LYVE1 CAV2 RASIP1 BHMT2 ADCY6 AHNAK E2F1 GREM1 GADD45G HERC5 CLCN5 KRT7 EFNB2 SMCO3 DCST2 MPST ART4 FKBP10 MRC2 SLC2A2 NAMPT CENPE SAMHD1 KLF15 RFLNB TBC1D24 E2F7 PDE4B S1PR3 MEP1A CACNG4 NEIL3 SIRPB2 ENTPD3 CDH2 MNMIP1 PTPRO NPR1 PDZRN4 SGSM1 ADAM22 HJURP PALMD PTGS2 NNAT PAH CNPY1 ABHD6 EPHA7 RGS2 TGFBR2 UBASH3A OSBPL3 ANKRD1 HOOK1 WNK2 CDKL5 CCNB2 RAMP2 CHAF1A EHD3 CLNK EDNRA AQP6 VIM PPP1R16B ROBO1 FOXN2 HIP1R NEXN CD53 MOXD1 IRX3 TCEA3 SLC12A3 FAM124B CLEC1A NCAPG2 MARVELD2 HLA-DPA1 IL1RAP NAAA ARNT2 TPX2 PXDNL RHOBTB3 DACT1 NEDD9 ST8SIA2 RFTN1 PTGER4 PCDH18 SLC8A1 PROCR ZNF366 NGFR OAT PIGQ SH3RF1 PLN BANK1 LRP4 HNF4G SH3GL3 PLEKHG1 MCOLN2 ASAP2 LSM4 ANKRD44 BMP5 GALNT11 MISP KIF26B UQCRB WNK4 RAMP3 TMEM45A SMOC2 SELL LMOD1 MAP2K1 ADARB1 HSD17B11 P2RY14 HMCN1 DKK1 GJA1 TMEM154 ING2 KNL1 CTHRC1 C1QTNF12 REL PTTG1 SLC44A5 ESCO2 PLA2G4F SLC17A1 CDK2AP1 AVPR1A SLC34A2 QRFPR HOPX MAP3K6 APOLD1 PCDH1 CES2 DNASE2B ERO1B ABCA1 MRC1 KNTC1 TXNIP EPHA5 PCK2 TRIM54 ECE1 CSF2RA LRRC4C TEX15 S1PR5 MCAM SATB2 TRIM24 KDM2B CCR6 LY96 STMN1 KCNJ10 SLC12A2 DNAJC12 AKR1B1 MX2 GCNT4 CAPN5 AOC1 KCNQ2 CLMP E2F3 FRMD3 TREM2 ADCY4 ATAD2 TROAP SYT7 TLE3 CLDN1 CXCL14 TBC1D4 TM4SF1 GPT FLRT3 GAS2L3 DLL1 GFRA1 PDGFA B3GNT8 EXOC1L TM4SF18 TCAF2 DPP6 IGFBP5 TMEM88 PRDX6 FCN3 CRISPLD1 NDNF PLAAT3 ANK3 HKDC1 PDZD2 ESM1 BUB1 COL5A1 TTK ACAA1 COLEC11 NAPEPLD SPNS3 DEGS1 ST8SIA4 AQP3 SOX6 CCND1 TRAF3IP3 SLFN5 NCF4 C1QL4 TLR1 HOXD10 CDKN3 LPAR6 CKAP2 PPP1R1B CTTNBP2 ENG HSPA12B EXOC3L2 FAM107B CCDC85A LAPTM4A ACAT1 EGR1 RGS7BP BID SEMA3B GCOM1 MELK ERBB4 CDCA5 MYLK SSUH2 HCLS1 PEG3 PPFIBP1 FAM107A ITGA5 ADGRF1 FILIP1L CDCA8 ADGRF5 PCDH12 ENPEP DNAH6 TRAK1 EVI2B MAP7D2 DCN REN SGO1 LRRC25 COL4A1 SLC5A3 CD200 MYH6 HSD11B2 POLQ GHR ALDH6A1 NGLY1 COCH TNFRSF11B IRX5 BTG2 BATF VWA5B1 PTGIS HES6 DBI ARHGAP31 ADAMTS5 FAT4 ADAM28 GUCY1B1 CP ARK2C SPRY1 RGS18 SLC44A2 SLC25A45 LRRC75B IL7R C7 ZAP70 TCF7L1 STC1 NDRG1 LRRC32 PLAC9 RFX8 S100A2 PNOC LIMS2 TRABD2B SLC16A7 ITIH5 SLC5A10 DAAM2 PRSS12 MCOLN3 FLT1 CDC20 PDGFRB B3GALT2 BMP2 KHDRBS3 OXGR1 HNRNPAB ITGB3BP A1CF PHLDA2 PDE3A SLIT2 KLHL8 IL3RA PEAK1 HAS2 KIF4A HTR1F MAL SULT1C2 CCNE2 IL1B EMILIN1 PHLDA1 GSN KIF15 RHBG COL3A1 PSMB8 ELF3 DMRT2 PTAFR SPTSSB CAMK4 WNK1 AEBP1 AFF2 IHH FLT4 DPYSL5 BTBD16 FBN1 LSAMP APOD HOXA10 FUOM ETV5 CDC45 NTN4 CDH12 NR0B1 C10orf90 TRIM17 PCP4 LGALS3 IGF2 SLC26A5 FMO1 IGSF6 DACH1 TGFB1I1 P2RY1 GK ADAM15 COL25A1 TCF21 NR4A1 CPT1B TMEFF2 TINAG CUBN ADCY1 MGST1 RRAGD TYMS PKHD1 CRYBG1 CPA3 PRDM8 PCDH10 SNTG2 CD40 ADCY2 LGALS2 RAB15 PDGFB CAVIN1 SPOCK3 SPIRE2 SYNJ2BP NR2F1 CYGB DHDDS WFDC2 SLC22A7 PLCH1 NCALD TBXA2R GJB4 ITGA1 PERP SCD5 ADAP2 ITPR1 ATP12A PDE6B BIN2 TSC22D1 RAB37 NCF2 SLC38A8 LAIR1 KCNN2 SALL1 TPM1 GFRA2 RCAN1 SLC39A13 CASP10 DHDH RARRES1 SLC34A1 SNAI2 KCNB2 NPAS1 SLITRK6 ARHGAP29 ENOX1 POGK ADGRD1 MSR1 FAM167A LGALS1 GOLM1 NOSTRIN ROBO2 KIF20B PRUNE2 SLC15A3 CLDN8 FAM181B ERG ALPK1 ADGRG6 KIF20A LRRN2 VCAN RERGL BTD ARSJ KHK IKZF3 FRMPD2 HES4 COL8A1 GLRB USP51 GPRIN3 TPPP3 RAB27B WSCD2 RCN2 BMP7 ATP6V0D2 CCDC102B NFKBID CDH15 DPEP1 OLFML3 TFEB MXRA8 STARD9 SMC2 WNT7B GLRX PNMA3 MGAT3 YAP1 ODAD3 ENC1 NPNT PLXNC1 PECAM1 PRX MBD3 TNNT1 TMEM132C PLCB2 KIAA1217 PLAU RAD21L1 ACKR5 VANGL2 LURAP1L CLDN16 EDIL3 ARHGEF39 RGS10 MARCKSL1 VNN1 EYA3 H2AC12 OLR1 PAMR1 SERPINF1 SLC30A3 ABCA6 PEG10 BRSK2 NUSAP1 FYB1 PRC1 ACAA2 GPRC5A CDH5 GALNT18 MYO6 PLLP LY9 ADH1A IFI16 FLT3 KCNQ4 PIMREG PLBD1 SEZ6 RAD54L FXYD6-FXYD2 KITLG TXNDC17 SCN1B KIF12 TMEM52B LIG1 ABCC3 FOXC1 CENPX ADAM19 TACSTD2 ITM2A SLC41A2 P2RX1 FCRL1 MITF CDKN1C CNR2 NPDC1 LMNB1 CHI3L1 ALDH1A2 LRP2 LRRN3 XPNPEP2 SHANK3 RFTN2 FBLN1 TRPM7 SLC44A4 SLC5A1 SMARCD3 MKX NXPH2 SCIN ANXA11 PALS1 NRP2 NTNG1 SLC7A13 SYNPO EBF1 PLG GJB6 KIF11 SLC7A7 PARP1 CPNE8 CLSPN MCM4 ASPM MGAM MMRN2 HRG FMNL1 PLA2G7 SYTL2 GLB1L2 ACADL OLFM1 ANKRD22 SLC13A1 KANK3 BRCA1 LMO1 FANCI RALGPS2 ARHGAP27 FBXO5 CNTFR OSR2 PROX1 TRPM3 ARHGEF15 BASP1 GPNMB PID1 CPT1A SEMA3D BACH2 PRIMA1 FUT8 TRPV4 TENM2 ACE2 ZNF385A CBLB L1CAM GPR34 TMEM207 PDLIM2 ROBO4 MS4A7 MID1 ATP6V1C2 HILPDA CSPG4 HOXD4 AGTR2 GADL1 ID4 LRRK2 TACC3 YPEL2 MTCH1 DCAF16 HSPB1 GRIN3A SAT1 MEIS2 CD93 ABCA5 MCM7 SLC12A6 SYNPO2 SLC4A4 LGR5 GLCCI1 MEST PCDH9 SLC37A4 CARD11 MYO1F SLC47A2 BAALC LINGO1 CST3 ACMSD PVRIG TAL2 CRYL1 MYOM1 ARHGEF26 ADH1B CPED1 STS KIF21A GTSE1 SLC4A1 AOAH GPX3 PTPRB BMPER CACNA2D3 VWF SCTR PLCB4 ELF5 PADI2 TOX3 NIBAN3 SUCNR1 ATAD5 TMC4 PREX2 CCN4 GLYATL1 SYNPR ADAMTSL1 LAMC3 CD200R1 MME CDH6 HVCN1 DDR2 NCAPD3 TGFBR3 CDH16 ECT2 SRGAP1 ARSF LAMA2 IRX2 TCIRG1 KLRF2 TWIST1 PNMA8A DIAPH3 VEGFA MERTK CAMK2A PRR16 LTBP4 ABCC9 S100A13 ACKR3 MECOM LFNG PBK BCL6B MCM2 OLFML1 CASP1 NID2 C1QTNF7 SRGN SPHKAP ACAN HIP1 DCLK2 AFAP1L1 NUF2 FEN1 CPVL PRSS57 CYSLTR1 UGT8 AGXT TRIM2 MDGA2 DHRS9 NEK2 LAMA1 RCAN2 APOM ANPEP SLCO1B1 POU2F2 GDPD5 BGN IGF1 H3C15 HRC EPHB6 PRR15L MSLN RNASET2 TAMALIN PHYH TMEM72 CD248 GPBAR1 SPI1 ALDOB KCNJ1 VEGFC SYT13 UBE2I SWAP70 GPC3 PRKAR2B TK1 PRPS2 AK1 APBB1IP MMP2 JAML ENTPD1 SLC22A2 CPE SLC35F1 PRSS23 PRICKLE1 EMP1 DEPDC1 ELAVL2 TSPAN4 MMP28 N4BP2L1 FBLN5 SORBS1 TFPI PLVAP VAV3 PIK3C2G HPGD SOSTDC1 GGACT SLCO4C1 CSTA GATA2 MCM3 FILIP1 FGGY HOXD8 AGTR1 CAMKK2 PLCB1 CAVIN2 KLF2 PTPRC CRMP1 KCNK1 RSPO1 GPR18 TAOK3 NAV2 SLC22A6 VAV1 SLC26A2 STAC3 KCNN1 NPL OAS1 CD24 PSMB9 NWD2 CBLN2 PCDH17 ATOH8 CCNB1 GALR1 ENPP1 RNASE4 ASAH1 DPP4 BAMBI HEY2 GPR183 AKAP6 RAB17 ANLN FAM178B SLC6A19 TBC1D14 TCF4 NR4A2 RBP5 UNC5C NFIB CD163L1 ARFGEF3 FOXI1 LXN PTP4A3 CD36 NHLRC4 FHL2 ID1 UTRN CDCA2 CMTM7 SH3BP5 APBB2 CLTRN CENPK CD83 TIMD4 TXNRD3 BEGAIN IVNS1ABP LHX6 VAMP5 PALLD SLC26A7 GADD45B CNTN3 ACSL4 ACVRL1 MPP2 PRRG4 SCNN1A LIPG TMPO TSPAN13 MGLL TLR9 ICAM2 ATP10D ANXA4 SSBP3
Column: 12864_2026_12908_MOESM2_ESM.xlsx-Supplemental_Table_3-Marker_Gene; 12864_2026_12908_MOESM2_ESM.xlsx-Supplemental_Table_3-Marker_Gene

Genes (2043): MAGI1 ZFPM1 KRTCAP2 UQCC5 PPP2CB GSR THOC7 PSMB6 HGSNAT MAP7D3 DCBLD2 NUB1 PHLDA1 SON MYL9 RNF138 NUDCD2 SF3B3 SLC3A2 AFDN THUMPD1 MAL GSTO1 TCEAL6 XPO6 ABCF1 TMEM59 UBQLN1 TMEM134 CASP3 IGSF9 SLBP SETD2 HSP90B1 TRIM25 PHF21A CCSAP CEBPZ SOS2 FMR1 CAMTA1 MYL12B CKS2 ZBTB7C ING2 PCSK1N SRD5A3 TP53I11 NUP153 LRCH3 PRPSAP1 ZNF483 URGCP NDUFS8 DDX18 NUP58 PDGFA RBM17 HELLS PHLDA2 HMG20B TMEM160 CDK19 CCT3 AKIP1 IGFBP4 ERLEC1 SDHA ANAPC13 CDK16 CD99 ZNF219 TENM3 HTATSF1 ZDHHC4 TRIM37 SMNDC1 YES1 FYTTD1 ARL6IP4 ANKRD26 CD2AP FAM171A1 IRF1 DNAJA2 ODF2L ERBIN RAD21 LSM3 CCDC167 LBR BIVM-ERCC5 PTGES3 PAK2 KIAA0232 TUBB4A GOLM1 NASP PIGY RPLP0 UCHL5 PSMD8 HMGN4 DHX32 PTS TENM4 VDAC3 IGF2BP1 CNDP1 PRRC2B RPS26 TOPBP1 PARP1 TMEM50B PDCD10 PSMG1 SMDT1 CDK2AP1 NBL1 SNRPD3 USP5 EXOC5 GPC3 SPTBN1 PPP2R5C RMI1 SLC39A7 TIMM8B NFYB SSBP4 MGRN1 PARK7 LSM7 CST3 COPB1 RPL27 MRPL23 RGS3 IFI27L2 NDUFB4 TECR PICALM OS9 ZNF33A MCEE TTYH3 MKRN1 UBA52 MED7 NT5DC2 RPP14 GXYLT2 NOC3L DNAJB1 SKIC3 NDUFB10 PPIA PIK3R1 LLPH CKAP2L HSPG2 TTK REPIN1 SCAP GLIPR2 CUEDC2 DIABLO CNIH4 SNRNP200 GINS2 WDR18 ACOT6 DDT TRIB2 RPL18A TSPAN3 FBXO5 UBB ID3 POLR2F KIDINS220 VPS36 SACS PPP1R12A BAG3 WIPI2 UBE2K PAPSS2 LSM6 JUN COX7A1 LENG8 RAB5A SUZ12 PDCL DCP1A BRI3 EEA1 WDR13 WDR70 B9D2 TM9SF3 APEX1 SMC2 SALL4 YWHAZ FNBP1 TUBA1A IER5L BUD31 BTG3 CAPZA2 ZNF146 FBL UTP14C CAMKK2 ZNF638 UBAP2L SMG7 GAPDH NRIP1 ZNHIT6 CHMP4A CEP170 DZIP1 NTMT1 MRPS26 RWDD4 PRPF8 ICMT MRPS12 TLK2 THAP12 GTF2I CBLB NUMA1 CFAP36 PDAP1 NFKBIA PNRC2 PLD3 SAV1 ZNRF1 MLH1 PTPRA EIF3M SSBP3 MYO1B DYNC1LI2 MIER1 BRD2 SETX NDUFAF3 PET117 RBFOX2 HDGF NSA2 PPIL3 ACBD3 TAB2 ATF3 SGSM3 CISD2 EEF2 KMT2C HNRNPA1 POLR2A ZNF787 AHCYL1 OAZ1 EXOC1 PCDH18 SRRM1 ATP6V0E1 TKT KCTD20 RNF181 SMARCA5 CPNE1 PIN1 GSTP1 EIF4A2 AKAP12 RRM1 GOT2 SF3B1 USP34 COMMD4 ELOF1 HOXA9 BGLAP KPNA3 PTMA MPC1 UBE2D1 JUND AGRN BTBD7 SMC6 MLXIP YEATS2 PNISR RPLP2 VCAN ADM LIN7C CLTC BEX1 SYPL1 WFIKKN1 DBI RPL7A HSPA9 FANCM ANXA2 HES6 CUL5 SMU1 IRS2 AHRR KLHL11 CCDC6 RPS7 EIF3CL AKR7A2 PRMT2 SCAF11 RNASEH2C SMIM19 CKLF RPS4Y2 UBE2V1 FAM53C MCUR1 KIF26B METRNL TAX1BP1 ANLN SF3A2 BUB1 MGAT4B NME3 DAPL1 NFE2L1 TRAIP NUDT1 DGCR6L PLEKHO1 SSU72 SYNE2 DDIT4 TMEM131L ACAP2 DNMT1 COX16 IPO8 IRF3 CORO7-PAM16 FOXC1 TIGAR ERCC6L DCTN3 EVL TRAPPC5 HOXC4 PTK7 NCAPH NBAS SLC71A2 RHOB MALSU1 PPDPF TMEM184C FUOM RABAC1 EIF3J PJA2 UBE2H JAG2 CCDC82 CANX PCM1 MRPL30 NOVA1 NUF2 AIMP1 ARHGAP19 CCDC102A URI1 SMCHD1 CFDP1 TXNL4A RTL8B RPL7L1 LARP7 PPP1R15A MED8 HMGN1 OSBPL10 SCARB2 ZBED1 CCDC59 MRPL20 ECHDC2 MRPL34 HSPA1A ZBED5 HSPE1 CCNB1IP1 WLS UBE4A MRPS9 KMT5A DGKK PTPN11 KRIT1 NUDT16 NDUFB7 NDUFB2 HSD17B12 HOMER2 PTPN1 WASF3 ATP1B1 ZNHIT1 LMNB1 SQLE RNPS1 COX6C RPL6 HES4 MEIS2 SERPING1 DHCR24 SGO1 UBE2T KDM5A ISY1-RAB43 RMI2 QSER1 AFAP1L2 WRN COPB2 MRPL35 SOCS6 NCOR1 TPM4 NPDC1 HEY1 CENPA TMEM129 MKS1 PPFIA1 TRNT1 CLCN3 POLR2C HNRNPH2 USP47 FAM216A TMPO DLGAP5 MZT2B SLC25A37 TLE4 EIF5AL1 CASP8AP2 ARHGAP29 FAM107B ST13 ADGRL2 ABCD3 DDX3X HMGB1 PSMA7 FTH1 C1QTNF7 RBM3 TMEM97 TRPM7 ZNF445 PRDX1 ZC3H13 QKI RIMS2 DDX1 CUL7 NUDT3 SFRP1 YBX3 CHP1 NGRN YJEFN3 PRPF40A DDX47 MKKS SRSF3 JAM3 UBE2S PPIL4 CSTB RPL35 EPC1 MTRF1L PSMD2 POR RSL1D1 BTF3 KIFAP3 SCHIP1 COPS6 ECPAS NRP1 HSPB1 BNIP3 IFITM1 FAM120A BRCA1 ZNF33B CAMK2N1 SEC11A MYADM EGR2 WDR82 ZNF93 FOSB TGIF1 PCDHGB5 OCIAD2 WDR1 RCN2 MAP1LC3B ICE1 HDHD5 DIRAS1 AP3B1 ARF5 HOXB2 CTSB LRPPRC IFT38 PRRC2C NCAPG2 GLRX2 GFPT1 SERPINB6 SBDS CIAO1 FKBP2 QPRT TP53BP1 IGF2 MYO5B ACTR2 SLK SERBP1 TAF15 AGPAT2 TIMM21 HOOK3 SNAPC5 SEC61A2 RPP38 MCL1 NSRP1 LDHB FXR1 NDUFS2 PPP4R3B RPL31 IFI27 ROS1 ATF7IP BRD4 PKM EIF1 EHMT2 ITGB1 DHFR BASP1 NR1D2 RPL17 AHI1 SDHAF4 RPL14 TMEM14B CHCHD10 CD24 PSMD1 RPS2 GON4L RBMXL1 OLFM3 RP9 CARM1 BTBD2 PRKCSH XBP1 GIGYF2 INTS1 QDPR BMS1 NCAPD2 MYLIP CWF19L2 COA1 ANAPC16 DNAJC21 PGRMC2 BRD1 DYNC1I2 ZNF395 NPC2 ATP5IF1 PTCD1 SUDS3 YTHDF2 FLOT1 TRA2B MAP3K4 STX8 COL14A1 CADM1 KDELR1 KIF11 EMID1 DOCK1 G3BP1 CCDC88A SCO1 MINK1 HLA-A HSP90AB1 SRSF9 SMARCA2 METRN S100A6 BRD3 TRIM28 PFN2 MTIF2 NOP56 ARFGAP3 CASC3 ANKRD9 SLC15A3 MINDY2 BUB1B TBC1D13 BEX5 UBXN2A TVP23B PHF3 NUCB2 DMAC2 GDNF NUP50 HNRNPUL1 BLOC1S6 CNOT6L GALNS GCN1 VCL RBM26 DPY30 ALDH1A2 DPH2 PRKDC SH3GLB1 GMDS UBE2Q1 EYA1 BCAP29 PFN1 PSME1 SALL1 HNRNPU METTL14 RPL34 NDUFS7 ARL14EP ARB2A BZW1 MRPL27 APMAP HNRNPL RRP1B PPIG NRP2 MIA3 TMEM216 RPS17 PPM1J NCAPD3 UACA KTN1 CDCA5 MLEC NPM3 CMBL DIAPH1 FOS ACLY PHB2 MRPS18A ZCCHC9 APC TMEM258 PHAX PHB1 MYO1E RB1CC1 KIF14 TRIP11 AKAP9 AP1S1 MRPS17 PKN2 HES1 TM9SF1 PSMB3 LAMTOR4 CBX3 RPS8 CXADR ZNF286A ATP5MC1 RALB CHD1 MTA2 RNF26 RBM23 TIMM10 LSM14B TIMM50 MFAP2 PRRC2A ABHD16A IQGAP2 DHX9 PRKAR1A CCDC50 PSMB1 KCTD5 TJP1 PM20D2 RPS18 CCDC12 CCT5 RPL32 PGAM1 DST HINT2 FBN1 CSNK1G2 SESTD1 RUFY3 SEL1L OAZ2 RBAK WDR33 ZNF652 ARL3 POLR3H RGS2 S100A11 CCNL1 CDV3 RNF187 MEAF6 IFITM3 RPSA FGFR1 REL NDUFC2 CD63 FAU RANBP2 POLR2I DENR ANP32B CCPG1 PIBF1 CWC15 EHMT1 GGA3 F11R BIRC5 ASPM ISYNA1 MIF RPL7 ATPAF1 DEPDC1B GFER RARRES2 POLL RNH1 EP300 SLF2 ADGRG2 BACE2 PDLIM1 PRC1 EIF3A HERPUD1 CENPE VIM BMP4 LAPTM4A LEMD3 EXPH5 PBX2 KDM3B PAFAH1B1 KRT10 CENPH TOM1 CLINT1 PRICKLE4 DPP7 SOX4 NOTCH2 GPATCH2 SNRPC SEC61G CDO1 PUM1 PPIF UBE2I NUCB1 RBM27 CXCL12 TAF9 ATL2 VAMP8 EEF1B2 KIF20A RPS15A ATG3 PARD3 NIT2 CHST14 TSC22D1 FKBP3 ACTN4 PSMA6 NOP10 PNKD OARD1 ETAA1 TAF10 SUPT6H MDK NBEAL1 MOB3B CYP1B1 PLEKHB2 VMO1 XPO1 ZNF514 ORMDL1 NDUFS6 TUBD1 TACC3 KAT6B BST2 DYNLRB2 SPCS3 ALYREF HPRT1 AGFG1 SELENOS EMC10 TMEM70 USP14 ATG4B KNOP1 RER1 CYYR1 SRPK1 ZNF3 ZNF358 EPB41L2 PWWP2A ZNF506 ARHGEF39 SMC3 SOST MRPL40 H2AC6 FAM204A UBALD2 TNFRSF12A REC8 CALCOCO2 TTC19 PPIB ATRX WT1 MAPKAPK5 MAGT1 U2AF1 MRPL18 DYNLRB1 IGFBP2 CS ATP2B1 IP6K2 IL20RA ACAT2 SPCS1 TPX2 HYPK STAR TRIP12 SUPT5H AUP1 MATR3 NOP14 HSPA4L ATG12 CNN3 MGST1 DDX5 PTPMT1 ARPC2 GALNT1 EIF4E2 JUNB TM9SF4 SOCS1 OCIAD1 TMEM59L DDX17 RDH5 SPECC1L FKBP4 CXXC5 UPF3B LRRC61 ID1 ANP32E SCG5 MYDGF IPO5 NR4A1 IKBIP RALGPS2 NR2F6 GSTT2B G6PD MRPL36 CEP162 EFNB1 COQ7 CORO1B DPM1 CD151 RPS27 TRIAP1 CENPV STIP1 IGF2R RASA1 RIF1 GLG1 IARS2 CTXN1 LMAN1 YPEL5 PFDN6 SRRM2 CETN2 ACE HNRNPA1L2 STRBP ERCC6 ZNF292 GAL ZNF528 MCM3AP ENO3 PEG10 RDM1 DERA TPI1 SRP9 MAT2A ADD1 SLC25A10 CYBA FLYWCH2 UQCRB NIPBL TPM3 RBM43 NDUFA10 PPIP5K2 SRR CCDC9 GNAS SRSF10 POLR2D MAP2K2 CAB39 RRP36 POLE4 FOXP1 RAB14 RBM14 ERLIN2 ZFP36L2 RBBP7 COMTD1 CAPRIN1 CCDC112 CEP55 SEC62 GSTM5 H2BC9 COL6A2 IFITM2 ASAP2 EVI5 SCAND1 ZNF503 PRP4K TMC7 CNOT1 PPIH SULF1 LAMTOR1 MT-ND1 CLU NUFIP2 CDCA4 CLDN5 PRDX2 CCNI SINHCAF SPATA33 MBIP GTF3C6 CREBBP TMED9 SCP2 ADIPOR1 PIN4 MIB1 ITPR2 IPO9 RPAIN STAG2 GPX1 BRD9 FBXO2 ZNF581 HIF1A ZC3H18 CDC73 UBFD1 HNRNPAB PTN TCEAL4 H2AX SENP5 OSBPL8 DNAJC14 SPG7 UBTD2 CNTLN NKAIN3 RAVER1 SMARCAD1 YPEL3 DNAJC10 SORL1 AP2S1 MCM4 KIF2A IFRD1 PRELID1 RPS29 UCHL1 SDC1 DCPS ACIN1 AGTRAP BRK1 ZNF609 RANBP1 YWHAQ NDUFA2 MRPL39 ATAD5 KMT2A CHD7 PRPF31 TPR HIP1 HNRNPR MED12 RIOK3 RPS24 REST MBTPS1 GSTM3 OPA1 AFAP1 SPEN C12orf75 HSPA4 FTSJ3 H3C15 FKBP8 KPNA2 PHF6 SETMAR RPP30 RNF145 BCL7C SMIM20 PSIP1 IFT74 SYNCRIP STAU1 CTCF STK16 ANXA5 SMARCC1 PTPA PREPL WSB1 DDX42 CHD6 BCL2L2-PABPN1 MRPL33 E2F8 PUF60 CDK5RAP2 ZNF217 STAT3 EIF4H AKAP13 LSM14A DCDC2 SLC7A6OS MEF2A TARDBP RPP21 CCDC25 SMAD5 TIMP3 SF1 SYT1 MRPS28 OLA1 AURKB CHCHD2 TUBGCP2 COXFA4 SPC24 BOLA1 LMAN2 PLVAP CINP WASL ELOA TMOD3 WFDC2 BOLA2B FERMT2 SRI REN SCARB1 RDH11 MBD3 NKTR LEPROT IGF2BP2 THRAP3 DUSP1 RAB10 UBXN4 CA11 ERBB3 CCNB2 NDUFV3 EIF3L POLR1D BRI3BP ARID3A TLN2 EEF1A1 RPS19BP1 MRPL48 NT5C H2AC8 MAZ FJX1 H1-10 GLUL VPS13C VPS4A SMARCC2 LMNA GET4 ABCE1 VPS35 MYL6 NLRP1 DIDO1 SPTAN1 THUMPD3 CUL1 MEX3A MRAS COX19 OSBPL11 NUCLEOLIN DEK LAMA4 PDS5B ZNF493 XPC SHISA3 MAP3K1 TRAPPC1 KLF6 ARL16 PSAP BTG2 SLC25A43 PPP2R5E SIPA1L2 CSDE1 SPTLC1 DNLZ EIF2S3 NAXE DCLRE1C EIF2S2 MSH2 RPL13A ASL STK24 STRAP KMT5B PARP2 SH3BP5 GJA1 IGBP1 SLAIN2 GADD45A SEL1L3 SUPT16H GTF3C1 RAB11FIP2 SNX17 TNKS GNAI1 ARL5A SMN1 BAZ1B LSM8 SRPRA LIFR ZMYM4 MIEN1 MAGEF1 PCMTD1 RNMT DNAJB11 SHISA2 RABGAP1 FAT1 AIG1 GGA1 PIM1 CEP295 WNK1 ARGLU1 GMPR SPINT2 RAB2A PDIA3 MRPS25 GNB2 USF2 GCOM1 PSMB7 SCAF1 COX7A2L UBE2L3 KDM2A ECT2 TMEM230 BLTP2 TBCC TIMM10B SLC25A6 ERCC6L2 TP53BP2 GADD45B CRB2 DDOST SEC61B MCFD2 ROCK2 ADAM10 COL4A2 PPP2R3A APPL1 PBRM1 PGLS SIPA1L1 TLK1 GPAT3 TK1 TRIM23 LCOR MRPS10 RPS20 PDCD5 RND3 ZNF248 APBB2 MYC NDUFA1 PNN PAX8 LAMTOR5 RRBP1 FZD7 SSR3 LTV1 HSPA14 TBC1D5 HSBP1 CNDP2 CDKN3 FNBP1L LZIC GGCT GPI RPS28 RPL19 SELENOT RTF1 BEND5 IPO7 LAMTOR2 VEZF1 GAS2L3 CDH2 UHRF1 NUDT2 CLIP1 BAZ1A PLEKHA8 SMG6 FNDC3A MNS1 TXN2 MARVELD1 PAK1IP1 TOB1 TMEM14A TXNDC9 COX17 RNASEH2A MTHFD2L RNF103 RASSF7 G2E3 RBM34 CENPF TRIM44 TOP2A ROCK1 UNKL PPM1G MOB1A YBX1 KIF1C SEPHS1 COX6A1 MYH10 DMAC1 MRPS33 MYCBP2 EGR1 MRPL24 EIF3K SEC14L2 GLO1 CARHSP1 NME1 ANP32A RPL11 RBM39 RNF40 FUBP1 POLR2J DDX39A ATF6 PIGF BPTF CCNY SEC14L1 RTL8C GOLIM4 ADAR MXD3 SERINC1 TOPORS DNAJB9 GINS1 STX16 SERP1 ZFR ELOB KIF2C SF3A3 B4GALNT4 GNG5 ZFP91 SERTAD1 CLK1 NDUFB5 PRTFDC1 KLHL23 AGGF1 ATP8A1 CITED1 FAHD1 NRBP1 NSFL1C PRSS53 ERGIC1 PMPCB SIN3A KIT SQSTM1 DDX39B ACO1 SNRNP70 BLOC1S5 MRPL38 FLNA SNRPB USP33 UQCRFS1 RPL18 SLC39A10 YWHAG TBCA HLTF RABGGTB FGD6 RB1 KIF15 CTNNBL1 NCAPG TOMM7 BTBD1 MEX3D MSANTD2 CLIC4 ROGDI BTG1 NREP HOXA11 UHRF2 HDLBP MAD2L1 PPA2 CMTM1 COX4I1 ROMO1 CDC42 NDUFA8 VCP NAP1L4 PDGFRA KLHDC3 RAC1 TCEA2 NAP1L1 ZRANB2 UBE2E1 ITGA8 TMED1 PPIL1 UTRN COMMD3 PARP6 S100A10 BLTP3B RPL9 NACA CCNL2 HNRNPA0 MPHOSPH8 AQR NOL8 NDUFB8 PIF1 SOCS3 MRPS15 PRRX2 FBXO27 METAP2 CRK WAPL OXSR1 MACF1 XRCC5 SMARCE1 MKI67 MED29 YLPM1 SPC25 SERPINB9 UBE2N AEBP1 U2SURP TRIM72 PHF5A CHTOP SSR4 NUP133 PLBD1 BRD8 SMC1A TATDN1 APLP2 SUB1 CMSS1 MRPL42 OLFM1 AHCTF1 FN1 EPN1 CHMP2A IQGAP1 MAP4K5 YWHAB THYN1 MTAP TRAK2 PGM1 ZFX DESI2 HNRNPM RPS11 RABL6 ZNF664 GRB2 TXNDC15 KRT19 UBE2C TCF20 SLC9D1 DLK1 THAP3 NAPA RPL22L1 FNTB SUGP2 COX7B ZNF681 PUM2 RPL37 CNN2 TST SHOC2 POLR1B TMEM132A FBXO7 YTHDC1 HECTD1 PSMD13 C19orf53 ARMC10 SNRPG TOMM70 ABHD2 IDI1 WDR83OS LAMB1 DYNC1LI1 CHMP4B ZNF451 TOMM20 PHF19 ZCRB1 GATAD2B MRPL11 CCNQ EIF5B EIF4G2 CTNND1 RPL4 MPV17 JPT1 KIF20B ARHGAP21 PLIN2 NFIC ANAPC15 AGPAT5 TSEN54 PPP1R16A SDHC BRCA2 CSNK2A1 TIMM44 CDC42EP1 LSM2 TUBB2B FRG1 RBX1 RABEP1 RALA HEATR1 AIFM3 EDF1 EGFL6 CD276 ZNF518B ARL2 MMD CEP192 COX20 ABHD14A-ACY1 CSNK1A1 RPL15 CDH11 TNFRSF19 LRPAP1 STX12 STAG1 UQCRH NHP2 CMTM3 DAZAP1 ACP1 PPP1R2 HNRNPD AKT1 STUB1 SENP6 GNPNAT1 RPN1 CUL3 RBBP4 KNL1 GMPS RPS15 HYI MRPL17 ZNF106 HLA-B PIMREG RILPL2 DPCD PIGX FKBP1A NRDC MRPS34 TPM2 KDM5B TGOLN2 PTGDS PPP6R3 MSANTD3-TMEFF1 B3GALNT1 CPD STK11 FARP1 MYH9 NUDT4 ZNF354C PABPC4 CCL26 SSR1 MAP4K4 ATP6V1F TUSC3 ACAD10 TMCO1 CRNKL1 ZNF708 MIA2 CYC1 PTP4A1 LRRN1 PTTG1IP CHM CFAP97 ZFP36 ANKRD12 ACTB CEP70 RPS12 YY1 TBC1D24 GSPT1 B2M HP1BP3 GTF2F2 NNAT GOLGA4 MYL6B TLN1 NSL1 CALCA SNF8 HOXA10 MIMS2 CCDC117 BCLAF1 SPART MED13 MANF NUDT22 DNAJC5 SAFB BCCIP ZMAT2 EFEMP2 RAP1B PFDN1 DRAP1 RFC1 FANCL CTSC EMC4 HMGA2 GEMIN2 TOMM22 RSRP1 DNAJC19 KRR1 NUP214 TMSB15A DNAJB6 TRIB1 YEATS4 TMA16 NDE1 SUCO ENY2 RBM28 EIF4G1 CD81 RPS27A DICER1 FXYD6 BAG5 FRAS1 HMMR UBE2D2 SRP54 POLE3 IL6ST CENPC CHD3 BLOC1S4 PSMB2 SLC2A4RG ARL6IP1 SYNC CEP350 TRIL GPS2 SEC63 EIF4G3 NKPD1 DECR1 LIG1 LTBP1 CPAP USP7 TXNIP UBE2Q2 ID2 MTPN RNF216 RBM15 CGGBP1 TGIF2 DDX23 NDUFB1 SLC4A1AP KLK6 AP1G1 LCORL ID4 TRIM59 PHPT1 SLC35E2B ATP1A1 KDM1A DUT SERF2 CD320 JAG1 RNF126 FBXW11 CYCS PLXNB2 TRIM24 SRP72 ANKRD11 SNU13 NOM1 MRPL41 RNF130 MX1 NUP188 BSCL2 PRKAR2B CDK11A CYFIP1 ARCN1 STX10 GABARAP SUGT1 MFAP1 SPAG9 DNAJC25 TBL1XR1 COTL1 FOXC2 CIT RNF139 NUDC COA3 CACNA2D1 IK EXTL2 ADSL CENPM RPL23A NSD1 SNW1 CCDC13 CCDC86 EPB41 RPL22 VPS28 NIFK ZC3H11A DCTN1 HNRNPA2B1 SIKE1 CKAP5 EXOC3 MAFB UNC50 TRA2A MEST DYNC1H1 ARL6IP6 MSRB3 AMDHD1 TMEM263 AAMP PDCD4 ARL1 GLS SIRT1 EIF4ENIF1 COL9A2 EEF1AKMT1 FDPS MT1E DYNLL2 CALR CBX5 NOC2L ATP5PB PPP1R14B GANAB ETFB CBR1 CHD4 ABRACL FIS1 LARP1 COL18A1 BLVRA TINF2 ZC3H10 ILF3 HINT1 TNPO1 CMTR1 DDRGK1 PRDX5 PCBP2 CHD8 BCAM IRAK1BP1 ZNF770 C1QBP FRMD4B MRPS23 SSNA1 ITM2C DNAAF5 KIF4A NECAP2 PSMD12 PCDH9 S100A13 RPL26 MAFF RWDD1 PRR14L MDN1 PDCD11 ATOX1 NNT DDX24 DAD1 KLF13 CNTRL GTF2H5 LDHA TMEM237 XRCC6 CTR9 ZMYND11 NME5 AASDHPPT UBTF DYNLT1 GGH CRIP2 KDM4A ATP1A2 ARPP19 MRPL53 MAP3K13 PDCD6IP WBP11 MIS18BP1 OSBPL2 MRPL57 SNRPB2 PUM3 SRBD1 MYCN P3H4 AGO3 EDIL3 SOBP ASAH1 RPS25 PCYOX1 BLM CBX1 BOD1L1 RBFA CITED2 RAD50 BRD7 MTREX ABHD17A DGKZ VBP1 EMD VPS4B MRI1 DGUOK PEBP1 MRPS14 HPGD SMARCD1 ATRAID FOXO3 TNKS2 ARHGAP35 FAM184A SAT1 SOX11 HUWE1 UBAP2 ANKIB1 VDAC2 PAOX PDZD11 ARHGAP11A STK3 COL4A1 ANO6 TOP1 EEF1G GUCY1B1 EIF4EBP3 DDX50 ARHGAP5 THOC2 CTNNAL1 EBPL HNRNPDL RETREG2 FBLN2 ZNF644 CTNNB1 TMSB10 NT5C1B NUP155 MSH6 SAPCD2 DIXDC1 NET1 LYPD1 EXOSC4 NDUFS5 MED31 TRIM38 TCF3 MBNL1 TSTD1 GOLGB1 USP28 CD9 EIF5 XRN2 ATXN7L3B PLP2 RNF114 UBA2 NUCKS1 NPTN ARID2 TOP2B HOXA7 SAT2
Column: 12864_2026_12908_MOESM2_ESM.xlsx-Supplemental_Table_9-DEGS_NPC_C3_Rhesus_vs_Human; 12864_2026_12908_MOESM2_ESM.xlsx-Supplemental_Table_9-DEGS_NPC_C3_Rhesus_vs_Human

Paper: PMC13285442 (part 1 of 3)
